Paper: PMC7850735
Gene lists read by software from the paper's tables and supplementary files (Rummagene). Names were converted to human gene symbols, whatever the organism studied; row order is not kept.

Column: medi-100-e23447.nxml--Unnamed_0; medi-100-e23447.nxml--IC
Caption: enriched in the above 25 KEGG pathways were collected from the STRING database, including 6**3**  Topology measures for nodes of the PPI networkMAPK3MAPK1RHOAVEGFACTNNB1CDC42MAPK8CDH1PIK3R1IGF1NRASCCND1FGF2MAPK14RAC1BDNFKDRIGF1RMAP2K1PTPN11
Genes (20): BDNF CCND1 CDC42 CDH1 CTNNB1 FGF2 IGF1 IGF1R KDR MAP2K1 MAPK1 MAPK14 MAPK3 MAPK8 NRAS PIK3R1 PTPN11 RHOA SHC1 VEGFA

Column: medi-100-e23447.nxml--DC; medi-100-e23447.nxml--BC; medi-100-e23447.nxml--Unnamed_12
Genes (20): BDNF CCND1 CDC42 CDH1 CTNNB1 FGF2 IGF1 IGF1R KDR MAP2K1 MAPK1 MAPK14 MAPK3 MAPK8 NRAS PIK3R1 PRKCA RAC1 RHOA VEGFA

Column: medi-100-e23447.nxml--NC
Genes (20): CCND1 CUL5 FGF2 IGF1 KLHL13 MAPK3 PIK3R1 RHOA SHC1 TRIM37 UBE2G1 UBE2H UBE2J1 UBE2Q1 UBE2R2 UBE2W UBE2Z UBE3C UBE4A VEGFA

Column: medi-100-e23447.nxml--Unnamed_10
Genes (20): BDNF CCND1 CDC42 CDH1 CTNNB1 IGF1 IGF1R MAPK1 MAPK14 MAPK3 MAPK8 NRAS PIK3R1 PRKCA PTPN11 RAC1 RHOA SIRT1 SOCS1 VEGFA

Column: medi-100-e23447.nxml--Unnamed_14
Genes (20): BDNF CCND1 CDC42 CDH1 CTNNB1 FGF2 IGF1 IGF1R KDR MAP2K1 MAPK1 MAPK14 MAPK3 MAPK8 NRAS PIK3R1 PTPN11 RAC1 RHOA VEGFA

Column: medi-100-e23447-s003.xlsx-Sheet1-node1
Genes (398): ABL2 ACACA ACTG1 ACVR1 ACVR2B ADCY1 ADCY3 ADCY6 ADCY9 ADIPOR1 ADRA1A ADRB2 AKT2 AKT3 ANGPT1 ANGPT2 ANK1 AR ARHGAP5 ARHGDIA ARHGEF12 ARNT ARPC2 ASAP1 ATF2 ATG12 ATP1A2 ATP1B1 ATP2A2 ATP2B1 ATP2B2 ATP2B4 AXIN2 BCL2 BDNF BIN1 BMI1 BMPR2 BTRC CAB39 CAB39L CACNA1G CACNA2D1 CACNA2D4 CACNB4 CACNG8 CAMK2B CAMK2D CAMK2G CBL CCDC6 CCND1 CCND2 CCND3 CCNE1 CDC23 CDC27 CDC42 CDH1 CDK6 CFL2 CHUK COL11A1 COL1A1 COL24A1 COL3A1 COL4A1 COL4A4 COL5A1 COL5A2 COL5A3 CPEB2 CPEB3 CPEB4 CREB3L2 CREB3L4 CREB5 CREBBP CRK CRKL CSF1 CSNK2A2 CTBP2 CTNNB1 CTNNBIP1 CTNND1 CUL2 CUL3 CUL4B CUL5 CXCR4 DAPK1 DKK2 DUSP1 DUSP4 DUSP5 DVL3 E2F3 EDNRA EDNRB EFNA5 EFNB1 EFNB2 EFNB3 EGLN1 EGLN3 ELAVL1 ELK4 EPHA1 EPHA2 EPHA4 EPHA5 EPHA6 EPHA7 EPHA8 EPHB1 EPHB6 ERBB3 EREG ETS1 EZR FAS FASN FBXO32 FBXW7 FGF18 FGF2 FGF9 FGFR1 FLNB FLT1 FOXO1 FOXO3 FOXO4 FRAT1 FRS2 FZD3 FZD4 FZD5 FZD6 GABARAPL1 GHR GNA12 GNB1 GNG10 GNG12 GPC3 GRIN2A GRIN2B GUCY1A1 GYS1 HDAC2 HK2 HSPA2 HSPG2 HTR7 HUWE1 IFNAR1 IGF1 IGF1R IGF2 IKBKB IL18R1 IL1B IL6ST IL7R INHBB INSR IQGAP1 IRAK2 IRAK3 IRS1 IRS2 ISL1 ITCH ITGA2 ITGA5 ITGB1 ITPR1 JARID2 KCNMA1 KDR KITLG KLF4 KLHL13 KSR2 LAMC1 LAMC2 LAMTOR3 LIF LIFR LPAR1 LRP6 LTBR MAGI3 MAP2K1 MAP3K1 MAP3K2 MAP3K20 MAP3K3 MAP3K4 MAP3K5 MAP3K7 MAP3K8 MAPK1 MAPK14 MAPK3 MAPK8 MARCKS MEF2A MEF2C MID1 MKNK1 MLYCD MMP14 MMP2 MRAS MYB MYLK MYLK4 MYO10 NEDD4 NEDD4L NEUROG1 NFATC3 NFKB1 NRAS NRG1 NTN1 NTN4 NTRK2 NTRK3 OSMR OTX1 PAK2 PCGF5 PCK1 PCK2 PDCD4 PDE3A PDE5A PDGFB PDGFRA PFKFB2 PFN2 PGR PHLPP2 PIK3AP1 PIK3R1 PIK3R3 PKN2 PLA1A PLCB4 PLCG1 PLCG2 PLD1 PLN PLXNA2 PLXNC1 PPARG PPARGC1A PPP1CC PPP1R12A PPP2R1B PPP2R3A PPP2R5C PPP3CB PPP3CC PPP3R1 PPP3R2 PRICKLE2 PRKAA2 PRKCA PRKCB PRKCI PRKD1 PRKG1 PRKG2 PRLR PRPF19 PTCH1 PTGER3 PTGS2 PTPN11 PTPRJ PTPRR RAB10 RAB14 RAB5A RAC1 RAF1 RAG1 RALBP1 RAP1A RAPGEF6 RARB RASA1 RASGRF2 RASGRP1 RBL2 RDX RELN REST RET RGL1 RGS3 RHOA RHOBTB1 RHOBTB2 ROBO2 RPS6KA3 RPS6KA5 RPS6KB1 RUNX1T1 SAE1 SCD SCD5 SELE SEMA3E SEMA4F SEMA5A SEMA6A SEMA6D SETD7 SGK1 SHC1 SHC4 SIAH1 SIPA1L2 SIRT1 SMAD4 SMC3 SMURF1 SNAI2 SNAP23 SOCS1 SOD2 SOS2 STAT5B STIM1 STRADA SUFU SYK TAB1 TAB2 TAB3 TAOK1 TBL1X TBL1XR1 TCF7L1 TFRC TGFB2 TGFBR1 TGFBR2 THBS2 TIAM1 TIMP3 TRAF1 TRIM37 TRPC6 UBA6 UBE2B UBE2D1 UBE2D3 UBE2G1 UBE2H UBE2J1 UBE2K UBE2Q1 UBE2R2 UBE2W UBE2Z UBE3C UBE4A UBE4B UBR5 UNC5B VANGL1 VASP VCAM1 VEGFA VWF WASF2 WASF3 WASL WIF1 WNT2 WNT3A WNT5A WWP1 XIAP YES1 YWHAE YWHAG YWHAH YWHAQ YWHAZ ZIC3

Column: medi-100-e23447-s003.xlsx-Sheet1-node2
Genes (390): ABL2 ACTG1 ACVR1 ACVR2A ACVR2B ADCY1 ADCY3 ADCY6 ADCY9 ADIPOR1 ADRA1A ADRB2 AKT2 AKT3 ANGPT1 ANGPT2 ANK1 AR ARHGAP5 ARHGDIA ARHGEF12 ARNT ARPC2 ASAP2 ATF2 ATP1A2 ATP1B1 ATP2A2 ATP2B1 ATP2B2 ATP2B4 AXIN2 BCL2 BDNF BIN1 BMI1 BMPR2 BTRC CAB39 CACNA1G CACNA2D1 CACNA2D4 CACNG8 CAMK2B CAMK2D CAMK2G CBL CCDC6 CCND1 CCND2 CCND3 CCNE1 CDC23 CDC27 CDC42 CDH1 CDK6 CFL2 CHUK COL11A1 COL1A1 COL24A1 COL3A1 COL4A1 COL5A1 COL5A2 COL5A3 CPEB2 CPEB4 CREB3L2 CREB3L4 CREB5 CREBBP CRK CRKL CSF1 CSNK2A2 CTBP2 CTNNB1 CTNND1 CUL2 CUL3 CUL4B CUL5 CX3CL1 CXCR4 DAPK1 DDX5 DKK2 DPYSL5 DUSP1 DUSP4 DUSP5 DVL3 E2F3 EDNRA EDNRB EFNA5 EFNB1 EFNB2 EFNB3 EGLN1 EGLN3 ELAVL1 ELK4 EPHA1 EPHA2 EPHA4 EPHA5 EPHA6 EPHA7 EPHA8 EPHB1 ERBB3 EREG ETS1 EZR FAS FASN FBXO32 FBXW7 FGF18 FGF2 FGF9 FGFR1 FLT1 FOXO1 FOXO3 FOXO4 FRAT1 FZD3 FZD4 FZD5 FZD6 GABARAPL1 GABARAPL2 GNA12 GNG10 GNG12 GPC3 GRIN2A GUCY1A1 GYS1 HDAC2 HK2 HOXD10 HSPA2 HSPG2 HTR7 HUWE1 IFNAR1 IGF1 IGF1R IGF2 IKBKB IL1B IL6ST IL7R INHBB INSR IQGAP1 IRAK2 IRAK3 IRS1 IRS2 ISL1 ITGA2 ITGA5 ITGB1 ITGB8 ITPR1 JARID2 KCNMA1 KDR KITLG KLF4 KLHL13 KSR2 LAMC1 LAMC2 LIF LIFR LPAR1 LRP6 LRRC4 LTBR MAGI3 MAP2K1 MAP3K1 MAP3K13 MAP3K2 MAP3K3 MAP3K4 MAP3K5 MAP3K7 MAP3K8 MAPK1 MAPK14 MAPK3 MAPK8 MARCKSL1 MEF2A MEF2C MID1 MLYCD MMP14 MMP2 MRAS MYB MYLK MYLK4 MYO10 NEDD4 NEDD4L NEUROG1 NFATC3 NFKB1 NRAS NRG1 NTN1 NTRK2 NTRK3 OSMR OTX1 P2RX1 PAK2 PCK1 PCK2 PDCD4 PDE3A PDE5A PDGFB PDGFRA PFKFB2 PFN2 PGR PHLPP2 PIK3AP1 PIK3R1 PIK3R3 PKN2 PLCB4 PLCG1 PLD1 PLK2 PLN PLXNA2 PLXNC1 PPARG PPARGC1A PPP1CC PPP1R12A PPP2R1B PPP2R3A PPP2R5C PPP3CB PPP3CC PPP3R1 PPP3R2 PRDM4 PRICKLE2 PRKAA2 PRKAB2 PRKCA PRKCB PRKCI PRKD1 PRKG1 PRKG2 PRLR PRPF19 PTCH1 PTGER3 PTGS2 PTPN11 PTPRJ PTPRR RAB10 RAB14 RAB5A RAC1 RAF1 RAG1 RALA RALBP1 RAP1A RAPGEF6 RARB RASA1 RASGRF2 RASGRP1 RBL2 RDX RELN REST RET RGL1 RGS3 RHOA RHOBTB1 RHOBTB2 ROBO2 RPS6KA3 RPS6KB1 RUNX1T1 SAE1 SCD SCD5 SELE SEMA3E SEMA3F SEMA4F SEMA5A SEMA6A SEMA6D SETD7 SFRP1 SGK1 SHC1 SHC4 SIAH1 SIPA1L2 SIRT1 SLC8A2 SMAD4 SMC3 SMURF1 SNAI2 SNAP23 SOCS1 SOD2 SOS2 STAT5B STRADA SUFU SYK TAB1 TAB2 TAB3 TAOK1 TBL1X TBL1XR1 TCF7L1 TFRC TGFB2 TGFBR1 TGFBR2 THBS2 TIAM1 TIMP3 TRAF1 TRIM37 TRPC6 UBA6 UBE2B UBE2D1 UBE2D3 UBE2G1 UBE2H UBE2J1 UBE2K UBE2Q1 UBE2R2 UBE2W UBE2Z UBE3C UBE4A UBE4B UNC5B VANGL1 VASP VCAM1 VCL VWF WASF3 WASL WIF1 WNT2 WNT3A WNT5A WWP1 XIAP YES1 YWHAE YWHAG YWHAH YWHAQ YWHAZ ZFHX3 ZIC3
